Source: Rummagene, which extracts columns of genes from supplementary tables. Genes are given as human symbols even where the study used another organism, and not in the table's order.

Genes (20): ADAM10, BMP7, C3, CADPS2, CASK, COL12A1, COL8A1, CRHR2, CTNNA2, FGF3, IGSF11, LPIN1, NGFR, PARD3B, PTPN2, RARRES2, RTN4R, TINAG, TLN2, TNFRSF11B
Column: main.nxml-Table_2-GeneSymbol

Genes (174): ACO2, ADAM10, AGAP3, AGK, AIFM3, AKAP8, AKAP8L, ALDH1A2, ALX4, ANKS1B, ART4, ASAP1, ASAP2, AUTS2, B3GNT2, BMP5, BMP7, C3, CA12, CADPS2, CASK, CBY1, CDK17, CEP192, CIDEA, CNOT12, CNOT4, COL12A1, COL8A1, COMMD1, CREB3L2, CRHR2, CTNNA2, CTTN, CTTNBP2, DEPTOR, DGCR6, DGKI, DLEC1, DNAAF11, DOCK3, DOCK4, DSCC1, EEA1, EIF2B5, EIF3E, EIF3H, ELK3, ELOVL5, EP300, ERICH1, ESCO2, EVC, EVC2, EXT1, EYA1, FAM234B, FBXO15, FGF19, FGF3, FGF4, FLVCR2, FRMPD4, GFRAL, GMIP, GNAL, GPN1, GRIN2B, HAS2, HCRTR2, HEBP1, HMGCLL1, HPCAL1, IGSF11, IL4I1, INCENP, ITSN2, KCNB2, KCNQ3, KHDC4, KLHL31, KRTCAP3, LDAH, LPIN1, LRRC49, LRRC74B, LTA4H, MAL2, MANEA, MARCHF8, MBOAT2, MGAT3, MRPL13, MRPL4, MXD4, MYO1D, NALCN, NCAM2, NGFR, NOTO, NPTXR, NRBP1, NUDT6, PARD3B, PBK, PHF20L1, POLE, POLR2L, POLR2M, PPM1G, PPP6R2, PRELID3A, PRPF3, PRTG, PSMG2, PTPN2, PTPRU, PUM2, R3HDM1, RAB23, RAB8B, RARRES2, RBPJ, RIT1, RNF111, RORA, RPRD2, RTN4R, SAMD12, SAMTOR, SCARA5, SCARF2, SELENOI, SEMA5A, SLC13A3, SLC25A3, SLC6A13, SLC7A4, SMCO3, SMTN, SMYD3, SNPH, SNTB1, ST3GAL1, STK35, STRA8, SUPV3L1, TAAR9, TAF2, TAGLN2, TARS3, TBC1D20, TFDP1, THSD4, TINAG, TLN2, TM2D3, TMEM178B, TNFRSF11B, TNIP3, TPM1, TRPS1, TSPAN4, USP3, UTP20, VPS13C, WASHC2C, WDCP, WDR43, YWHAQ, ZNF451, ZNF516, ZNF692, ZRANB3
Column: mmc2.xlsx-Supplementary_Table_S10-Unnamed_6

Genes (170): ABCB1, ABCB4, ABCG8, ACTN4, ADAMTS14, ADGRL2, AGBL4, APOC1, APOE, ARHGAP28, ASB13, ATP4A, B3GLCT, BARHL2, BMP1, C10orf90, C17orf67, C6orf118, CACNA1D, CACNA2D1, CAVIN3, CCDC141, CCDC91, CCKBR, CDC42, CFH, CMTM3, COL24A1, COL8A2, CRACR2A, CYP7A1, DHRS9, DLC1, DLG2, DLGAP1, DMRTA1, DSCAM, DSG4, E2F7, EBF1, EEFSEC, EFHD1, ENPP7, FAR2, FGF5, FHIT, FHOD3, FNDC3A, FSTL5, FTO, FURIN, GABRB3, GALNT3, GC, GCKR, GDF15, GFRAL, GLIS3, GLUL, GRID1, GRIN2B, GUCY1A1, HCRTR2, HGF, HLA-DRB1, HNF4A, HSPA12B, IP6K2, ITIH2, ITIH5, KLHL1, KRTCAP2, KSR2, LEKR1, LGR4, LMO1, LONRF2, LPP, LRATD1, LRRC25, LSAMP, LVRN, MACROD2, MAN1A1, MECOM, MEIS1, METTL4, MROH9, MSI2, MST1R, MTHFR, NAV2, NBAS, NCKAP5, NEUROD4, NFIA, NHSL1, NKAIN2, NOG, NPR3, NTM, NXPH2, OPN3, OR10G7, PCSK5, PDCD1LG2, PDE3A, PFKFB3, PIAS1, PLCE1, PMP22, PRDM8, PREX1, PSG2, PSG4, PSG5, PSG7, PSG9, PTPRD, PTPRG, RAPH1, RBM17, RGL3, RNASET2, RXFP2, SERPINA1, SHROOM3, SIK1, SLC35D4, SLC39A11, SLC4A10, SLIT2, SMAD9, SND1, SORCS3, SORL1, SPATA6, SPECC1L, STK32C, STK33, STK35, SUCLG2, SUGCT, SULT2A1, SUPT3H, SVEP1, SYNE1, TASOR2, TEKT3, TGFB1, TMEM108, TMEM161B, TMEM86A, TNS2, TOPORS, TRAPPC3, TRMT61B, TRPC6, TTC21B, TUSC1, UBE2U, UBTD1, UBXN2B, VGLL4, VMA12, VRK1, WNT7A, ZFP64, ZNF831, ZSWIM6
Column: mmc2.xlsx-Supplementary_Table_S11-Supplementary_Table_S11_Human_reproductive_genes_collected_by_the_GWAS_catalog

Paper: PMC12149598
